Paper: PMC10903300
Source: Rummagene, which extracts columns of genes from supplementary tables. Genes are given as human symbols even where the study used another organism, and not in the table's order.

Column: crc-23-0319.nxml-TABLE_4-Human
Genes (9): G0S2, S100A6, CTLA4, MMP8, CHI3L1, FPR2, LYZ, IFITM2, IFITM3

Column: crc-23-0319.nxml-TABLE_4-Mouse
Genes (17): GNGT2, CXCL8, IFITM1, RPS27L, CD14, IER3, IFIT1, TAGLN2, ISG15, PTMA, CDKN1A, THBS1, PPIA, WFDC1, IFIT3, CCL3, CCL4

Column: crc-23-0319.nxml-TABLE_4-Unnamed_2
Genes (10): SMAP2, JAML, CTSS, STK17B, RIPOR2, CD74, CXCR2, CEBPD, TXNIP, FKBP5

Column: crc-23-0319-s10.xlsx-TableS7-Table_S7_Lineage-specific_differentialy_expressed_genes_Start_Vs_End_in_human_NSCLC_dataset
Genes (1183): RAB1A, RPL11, IL17RA, RAB5A, THEMIS2, CCNG2, RASSF5, FAU, RHOQ, B2M, ARL6IP5, SLC35E3, CHMP4B, TNFAIP6, CHST11, MT-ND1, PFKFB3, ACSL1, TALDO1, TNFRSF1B, PTGS2, COXFA4L3, CSGALNACT2, ELL, SRPK2, CYTH4, MMP25, SNX10, OGFRL1, RPL30, ZNF350, CAPZB, PJA2, ARHGAP26, BAZ2B, RPS14, ARHGAP27, RPS11, CYLD, PLK3, EEF1D, CYTIP, ANKRD13A, ACAP2, PTPN6, TMEM59, ATP5F1E, GLUL, ITPRIP, ASAH1, TPI1, FOS, PI3, ASAP1, UBB, CDC42SE1, TMCC3, CELF1, IER5, CD93, FYB1, H2AZ1, PIM3, SRP14, RGS18, DNTTIP1, ZNF281, S100A11, IL10RB, MACROH2A1, NCOA1, YBX1, MAPK1, MAFF, WDR82, ITGAX, RCSD1, TIMP2, MKNK1, FLOT2, NUP50, H3-3B, G6PD, DHRS7, TRIM56, SLA, BRI3, UBE2B, ATP6V1B2, VNN2, ANKRD12, DOCK8, MAPK3, CXCL1, RBBP5, HEBP2, RNASEK, CCL3, CTSS, MGAT1, VDR, PPT1, HIF1A, RAP1B, YY1, TBXAS1, FOSB, IQGAP2, IMPDH1, PPP1R11, DDX3X, FAM107B, ALOX5, BTG1, LBR, PTRH1, VIM, TSPO, IKBIP, ZC3H6, IVNS1ABP, IGSF6, FNDC3B, MT-ND2, PELI1, SRGN, RPS28, TRIB1, CKAP4, NIBAN1, RPS24, ITGB2, TREM1, LCP2, HCAR3, IRAK2, RPS3, RGS2, TKT, CALM3, PBX2, IDS, PROK2, DDX6, ARID3A, KCNA7, TM9SF2, EIF4A1, VPS4B, CCNL1, MAST3, STAT6, SEC62, CTBS, PPP3R1, NINJ1, C5AR2, PNRC1, CHCHD2, RBM4, SUPT4H1, ATP6V1A, JUND, ADD3, ARF1, SET, HMGB2, MAP3K3, RAB8B, LRRFIP1, ACTN4, NUMB, LSP1, GRN, SCAF11, PGAM1, EVI2A, PSME1, CSDE1, IL13RA1, CD300A, TAPBP, CD44, RIPOR2, UBR2, RBM23, CST7, RAC1, ZYX, PIK3AP1, IFI16, CAMKK2, HBB, DBNL, CHMP3, ARAP1, CEP19, CCL4, GSN, ANKRD11, AQP9, SERF2, ULK1, TTLL7, CCR1, MAP4K4, RPS15A, NUDT3, CPEB4, DNAJA1, NDRG1, VEGFA, TSEN34, CLK1, MAPKAPK2, GBP2, IFIT1, LEPROT, OS9, LAMTOR4, CXCR2, CSTB, TBL1X, IQGAP1, RAB5B, CYSLTR1, SPATS2, NMI, ACTN1, SLC43A2, PSAP, IRAG2, AZIN1, CD53, MNDA, TAB2, CCL4L2, GLRX, EGR1, PHIP, STAT1, DDIT4, PRELID2, EGLN1, FFAR2, HSP90AB1, AFTPH, NRGN, HAPSTR1, SLC25A37, NFKBIZ, LAMTOR1, TXNIP, PARP9, CEP63, PAWR, UBE2L6, IL2RG, UBE2D1, IFNAR1, RBM5, TMA7, SLCO3A1, CD82, SRSF3, SHKBP1, RPL27A, NIN, AIF1, PABPC1, CLEC7A, ATG16L2, PAPOLA, TNFRSF1A, SNRK, ATG2A, TAGLN2, MED13L, RPL28, PTK2B, MRFAP1, IFNAR2, IL1B, MT-ATP6, AKNA, MAPK14, RAB5C, HSPA1A, ATP6V1G1, PHF20L1, FUS, RPL13, FAM8A1, HCLS1, ARPC3, ADM, COTL1, SDCBP, TACC2, CCND3, GNB1, CLEC4A, CARD8, PSMB9, SYK, SLC11A1, CCRL2, GDE1, MYL6, YIPF4, ICAM3, FOLR3, MPP1, ENO1, ZMAT2, ARHGEF2, PLAU, PTP4A1, RBM47, USP15, SH3KBP1, TXN, RPL10, CCPG1, RPS6KA1, TPM3, TMEM154, ARPC5, JPT1, OSM, CTDSP2, MKNK2, FGR, ADIPOR1, CD14, CTBP2, ICAM1, AKIRIN1, IST1, IER2, MARCKS, GPSM3, RTF1, FBXL5, CHMP2A, NR3C1, SHOC2, ACTB, HNRNPF, LAPTM5, AMPD2, GPR155, RNF130, SH2D3C, SAP18, RNF149, TACC3, WBP2, ADAR, TNFSF13B, PFN1, PPP2CA, GPR65, ETS2, CHI3L1, CMIP, PDE4B, GABARAPL1, ANPEP, SLC6A6, HSP90AA1, UBE2J1, PLEK, TLN1, OR4D9, TAF7, RILPL2, LILRB2, GNG10, C3AR1, ANXA3, RFLNB, BID, PPP2R5A, GNS, VSIR, YPEL3, JAML, SMG1, SQSTM1, IMPA2, CNPY3, SERPINA1, CRISPLD2, RPL7L1, TPP1, ISCU, MOB3A, TLE3, STK17B, LPIN2, SORL1, MGA, FLOT1, FRAT1, CCNI, RSRP1, FOSL2, PAG1, UBXN2B, CIRBP, CHST15, DENND3, RYBP, CREM, PTP4A2, INKA2, HSPA5, PAK2, UQCR11, KATNBL1, CNN2, CMTM2, VAPA, ZDHHC18, MYD88, CLIC1, AHCTF1, MT-ND5, DUSP6, TRIP12, CYP4F3, BRK1, PCBP2, APMAP, NUP214, XIAP, LCP1, SELL, AGO4, PTBP3, PLAUR, RXRA, MXI1, PPIG, MID1IP1, PIAS1, CHD2, CELF2, JARID2, IER3, E2F3, HMGN2, S100A8, ERGIC1, SP110, FCGR2A, MT-ND3, MAT2B, CYB5R4, SNAP29, GNB2, ORAI2, TUBA4A, STX3, POLR2A, GNA13, EIF4B, RPS27, ITPK1, GNAS, ARID4B, SLC45A4, IFNGR2, S100A12, ERO1A, GABARAPL2, CAPZA2, CYTH1, ARLN, CTDNEP1, WTAP, CIRSR, HCK, MYH9, PICALM, FKBP5, NOTCH1, MORF4L1, RBM39, BNIP2, CSTA, KIAA0319L, GLT1D1, CMTM6, RIN3, TLR2, ZFP36, SLAMF6, SBNO2, YWHAB, HBEGF, CHD1, PPIA, FCN1, CACNB4, USP8, NUB1, KDM4B, PTMA, SSH2, CD164, TIMP1, LST1, NFKBIA, MAP3K2, BCL3, TMBIM6, RAB5IF, NME6, PTAFR, NABP1, RAB31, ABHD2, STK24, B4GALT1, SPI1, HNRNPA3, TSC22D4, HLA-F, SPG21, SMCHD1, RAB21, BCAP31, TRIM25, MT-CO3, MIDN, TAOK3, ZC3HAV1, IFNGR1, ITM2B, PPM1F, LILRB3, VAV1, ZNF106, BCL2A1, CD46, RBPJ, NCOA4, TYMP, ABTB1, HERPUD1, HNRNPD, PREX1, IGF2R, GLIPR1, SOCS3, TNFAIP3, AP2A1, BRD4, RESF1, THBD, B4GALT5, CXCL8, PTTG1IP, MTPN, PCBP1, VASP, PTPRJ, CFP, S100A4, DOK3, CAPZA1, PIK3CD, CALM1, MGAM, MDM4, TGOLN2, HLA-C, SAT1, HCAR2, FRAT2, CDC42EP3, N4BP1, MBOAT7, ZYG11B, ATM, PAK1, SNN, MARCKSL1, ADGRG3, LIMS1, BAZ1A, EHD1, RHOA, EIF4G2, FOXN3, UBE2D3, RNASET2, ALOX5AP, STEAP4, CNBP, CCNY, PLEKHO1, EIF4A3, STAG2, GIT2, FCGR3A, VAMP2, UBE2W, NSFL1C, LIMK2, NIPBL, PTPN12, LILRA2, PRKCB, PPP3CA, DUSP2, LAT2, GRK6, SRSF5, SHISA5, TAX1BP1, SAMSN1, R3HDM4, PLXNC1, ADGRE5, MEGF9, CCDC28A, PNPLA8, MYO9B, CPD, G0S2, CLEC2B, NDE1, NR4A3, S1PR4, CXCL2, EMB, NCF1, HECA, RPLP1, SERPINB1, PPP1R15A, RPL13A, PECAM1, LAMP1, CYBC1, PISD, NBR1, WAS, PNISR, FGL2, CD74, CYRIB, S100A6, PPP2R5C, EEF1A1, RTN4, SOD2, PPP1CB, PGD, RNF141, ZNF431, LTAP1, IL18RAP, CHMP5, MT-ATP8, JUNB, ZNFX1, BTG2, FNBP1, PCSK7, TYROBP, CALM2, PPP1R18, SLC2A3, SPAG9, LPCAT1, PIM1, DGAT2, STK40, ZFP36L1, TMSB10, SULT1A1, MAN1A2, CARD16, ANXA11, FCGRT, CREBRF, USP10, CREBBP, ALPL, TLR4, CKLF, PAFAH1B2, GNAI2, ADAM8, KIAA0040, TRANK1, MAP2K3, MME, RALB, RPL36AL, TMCC1, KPNB1, GLIPR2, FCGR3B, GNG2, ATP1A1, LITAF, ARHGDIB, TPT1, GOLGA7, CFL1, MYO1F, MPPE1, FCER1G, TOB1, GPBP1, MMP9, PXN, TMEM71, PLEKHA2, PPP1R3B, APOBEC3A, ZKSCAN1, SMIM14, LRP10, PYCARD, F11R, ZFAND3, QKI, PHC2, ISG20L2, WIPF1, FPR2, PRKCD, RNF213, LIMD2, ST8SIA4, PRR13, JAK1, SIRPB1, ADAM19, BIN2, PPIF, MTHFS, OGA, MYADM, SF1, EIF4EBP2, NDEL1, RAP1A, PTPRE, TMX4, SF3B1, TMEM167B, ISG15, PAIP2, S100P, IFRD1, UBC, CACUL1, QPCT, PIK3R5, OAZ1, OSBPL8, PSMB8, NRBF2, HSPA6, RAD21, CAP1, DDX17, SLC25A3, LASP1, TAGAP, BLOC1S2, RNF13, PAFAH1B1, KDM5A, VCL, MPZL1, CD55, TMEM50A, APLP2, LRRK2, TSC22D3, HPCAL1, MYL12A, WDR1, HLA-DRA, METTL9, NLRP12, NFE2L2, DYSF, MAX, XKR8, BACH1, RALGDS, USB1, MKRN1, UBL5, SLC16A3, CEBPB, GADD45B, PTPRC, DENND10, CHURC1, KMT2E, RPL21, HBP1, ATP2B1, PSMD4, LRG1, SARAF, EIF5, HSPA1B, RPS12, IFITM2, ARRB2, WASF2, ARHGEF40, RBMS1, CDC42, CFD, C16orf54, KAT6A, NADK, NFAM1, H3-3A, MX1, TLR8, RPS6KA3, IRF1, SKP1, NPL, PPM1A, CEBPD, SP1, GRINA, MCEMP1, SIGLEC10, TRIM38, UBXN4, CDC42SE2, RPS2, MAP1LC3B, TNRC6B, CD37, UBN1, LYST, ACTG1, DDX21, UBA1, TMEM123, KDM6B, RASSF2, IL6R, KCNE3, SH3BGRL3, ADAM10, RAB2A, TMEM140, PILRA, TTC3, PHACTR1, FRMD4B, HYCC2, TDP2, KCNJ15, BNIP3L, PABPN1, PCNX1, MT-ND4L, SGK1, SECTM1, HNRNPK, PACSIN2, GK, RPL41, LTBR, PRRC2C, BCL6, WSB1, ATP6V0D1, NR4A2, COX5B, NAMPT, STK38, GTF2I, CHMP1B, SQOR, TTC19, ARHGAP25, RAB11FIP1, UQCRB, TNFAIP2, CXCL16, HSH2D, DNAJB6, MSL1, HNRNPUL1, TUBA1A, IFIT3, MAP3K1, ZNF267, GAPDH, SMAP2, FAM53C, SLC2A14, PSMA7, ELOC, PRKDC, RNF145, MCL1, CYSTM1, ANXA5, FAM120A, DUSP1, HNRNPU, DAZAP2, CTSB, RPS27A, IL1R2, CYRIA, DNAJB1, HNRNPA2B1, TNFSF14, RPL37A, MAP7D1, SH3GLB1, C18orf32, EVI2B, CACNA1A, SYAP1, ATP6AP2, STAT5B, IDH2, HSPA8, EIF1, KLF3, FKBP1A, GOLM2, MT-ND4, SELPLG, UBE2R2, HLA-A, SLC44A2, SLC15A4, RICTOR, CORO1A, SLC12A6, JUN, RTN3, GAB2, CSRNP1, RSBN1L, LYZ, HBA2, TUT7, MT-CO2, CSF2RB, LAMP2, SUMO2, TMEM164, CSF3R, WIPF2, NQO2, ELOB, FOXO3, WAC, MYL12B, TNFRSF10C, RPL38, MSN, CFLAR, GMFG, SLPI, RPS29, CREB5, CAMK1D, OAZ2, PPP1CA, RPS3A, HLA-E, CD63, MBP, ERBIN, GDI2, RAC2, HSBP1, SELENOT, RUBCNL, RPS9, TPM4, FMNL1, PRKACA, RPS25, SETX, IL1A, NOP10, GNAQ, HNRNPC, RNF24, LRRC25, ADGRE2, RRP7A, PRELID1, ARPC2, GCA, TOPORS, IQSEC1, KLF6, HLA-B, N4BP2L2, ATP6V1E1, RTF2, STK4, MXD1, UBA52, ZFAND5, IRF2, NAGK, GPR82, CDKN1A, ARHGAP9, TMSB4X, RAB27A, PLEKHB2, GBP1, FPR1, PADI4, ATF4, CLEC4E, TNFSF10, JOSD1, CD83, ISG20, EFHD2, SON, SERINC3, RASGRP2, MKLN1, TGM2, HMGB1, TSPAN14, NCF2, ZFP36L2, PLIN2, HDAC7, SEMA4D, CSNK1D, KLF2, PRKAR1A, PPP1R12A, YTHDC1, FAM177A1, ATP6V0E1, GPCPD1, WNK1, IRAG1, RGS19, BASP1, CDA, TMEM127, ETF1, TAP1, P2RY13, CXCR4, YWHAZ, C5AR1, SYNRG, ENTPD1, NEDD9, MT-CO1, NPEPPS, GRK2, MBNL1, LMNB1, RAB3D, RALBP1, NSMAF, ITGAM, CSK, CASP4, PPP4C, ARID1A, JMJD1C, TNIP1, STAT3, BST1, SKAP2, MSRB1, S100A9, APBB1IP, FLNA, B3GNT5, DPEP2, PTEN, HBA1, SYF2, ARHGAP30, FTL, WDR26, TRIM33, RASSF3, GRB2, FTH1, PGK1, LRPAP1, DOCK5, PLIN3, CTSD, PITPNA, RPL34, DDX5, RAB7A, UBALD2, H2AC6, LYN, RPL23, SNAP23, PRPF38B, CDKN2D, ACTR3, GNAI3, TERF2IP, NPC2, CPPED1, DYNLT1, XPO6, RPS6KA5, YPEL5, IFITM3, RAB10, CXCR1, RPL37, CCNDBP1, SERP1, MLF2, SPOP, ACTR2, MT-CYB, ABCG1, ANP32A, BOD1L1, HSD17B11, SH3BP5, RAF1, GNG5, NARF, TYK2, ATRX, SF3A1, SEC14L1, NACA, RPN1, VMP1, ARPC4, IRS2, ACOT9, ELOVL5, MAPRE1, HEATR5A, GIMAP4, ATP6V0B, MX2, STK10, IL1RN, IL4R, RHOG, ROCK1, NCF4, PYGL, LTB, JTB, IFIT2, ARPC1B, PIGX, RPS16, MOB1A, SIRPA

Column: crc-23-0319-s10.xlsx-TableS8-Unnamed_7
Genes (115): MT-CO3, IL7R, SQSTM1, PGLYRP1, IFIT2, MT-CO2, RPS23, RPS5, TNFSF10, DEFA3, IL1RN, CD74, RNASEK, DYNLL1, RPL13, JAML, HSP90AA1, CKAP4, MMP9, CCL3L1, CEBPD, GBP5, RETN, RIPOR2, CTSD, RPS12, COX20, IFIT3, SNAPC1, ARG1, RPS27L, PTMA, SPINK1, CCL4, HLA-DRA, PLIN2, CCL3, MT-ND1, CRISP3, SOCS3, DUSP1, ENO1, HLA-DRB1, POLR2L, S100P, LGALS3, HCAR2, LCN2, HSPA1A, HCAR3, ISG15, TXNIP, FKBP5, IFITM3, MS4A1, PI3, SMAP2, RPL37A, PLAU, LTF, PLPP3, DNAJB1, HMGB2, KBTBD7, MX1, S100A12, IFIT1, COXFA4L3, MT-ND2, ATP6V0C, IDO1, HSPA1B, RPS8, RPL23A, CAMP, PROK2, RPL3, VNN1, S100A8, RPS18, FYB1, TPI1, CCL4L2, FNIP2, SNRPG, CLEC4D, SLAMF7, TNFAIP6, NBN, CSTB, GBP1, TMEM258, GADD45B, CAST, FOS, BHLHE40, CTSS, MIF, RSAD2, CXCL1, CYP4F3, MT-CO1, HES4, STK17B, MT-ND4, IFI6, MT-ATP8, RPL5, MT-ND4L, TGM2, MMP8, RPS2, MT-ND3, VEGFA, DAD1

Column: crc-23-0319-s10.xlsx-TableS9-Unnamed_6
Genes (26): CCL20, RGS2, COL1A1, CREM, NFKBIA, NDRG1, S100A8, LITAF, G0S2, CCL3, DNAJB1, SOD2, BASP1, CCL4, CD83, HBB, LGALS3, IL1B, CXCL1, IFITM2, ATP6V1G1, HSPA1A, ACTG1, TFF1, JUNB, IL1RN

Column: crc-23-0319-s10.xlsx-TableS10-Table_S10_Differentially_expressed_genes_in_CRCLM_neutrophils
Genes (36): TFF1, IER3, RGS2, ITM2B, H3-3A, S100A8, SELL, LITAF, SAT1, HSPA1A, EGR1, RNASEK, BASP1, JAML, IFITM2, SOD2, LYZ, ACTG1, DNAJB1, JUNB, COL1A1, IL1B, IRF1, NFKBIA, IFRD1, IL1RN, TTLL7, CEBPB, G0S2, DDIT4, PTPRE, C5AR1, CCL4, CREM, CXCL1, HBB

Column: crc-23-0319-s10.xlsx-TableS11-Table_S11_Differentially_expressed_genes_in_CD4_T_cells_in_LM_vs_PT
Genes (656): PILRA, FRMD4A, ADM, GCA, LRRC25, CD37, SNRPD2, VCAM1, TKT, CD9, CLEC4E, SSR4, MSR1, BATF, NFIA, CCR1, TSC22D3, PIK3AP1, LILRB4, COTL1, DAPK1, DSC2, FCGR3A, SIGLEC7, IKZF3, CXCL3, CCL5, CYP1B1, TLR8, RORA, IL1B, CREM, CHST15, NLRP3, TBC1D9, JDP2, GAA, IFIT3, GADD45B, SDCBP, KLRB1, MARCKS, FCHO2, SCARB1, ADGRG6, TYMP, SAT1, MERTK, TUBA1A, S100A9, SUB1, MCOLN1, EIF3E, IER3, CD59, HSPA1A, CD8B, MT2A, DUSP6, CLEC10A, AQP3, SLC15A3, TPP1, CD86, PTAFR, BTF3, TUBB, ARID5B, CMKLR1, EEF1G, H1-3, CTSW, BASP1, HLA-DMA, HK3, RNASE1, TMEM176B, XAF1, CFD, CYBA, SCPEP1, ZNF385A, SLC1A3, KCNJ2, SERPING1, TGFBI, FTH1, HSPB1, TCF7L2, PLXNC1, YPEL5, SOX4, OGFRL1, WSB1, IRF8, ASAH1, CSF2RA, CETP, FCGRT, AP1S2, HLA-DPA1, CYFIP1, CD27, RXRA, SLC8A1, CAPG, MEF2C, RNF19A, GNG10, PPT1, GATA3, RGCC, HLA-DRB1, HMOX1, CCR6, GPNMB, TNFRSF21, KLRG1, MYC, AXL, CCR7, EGR2, ZFYVE16, LYZ, ATP6V1B2, C2, DPYSL2, HSPA6, ZFHX3, APLP2, EEF1B2, PLD3, CST3, LYN, GLUL, LCK, C1QB, ANKRD12, IDH1, ABI3, GABARAP, S100A8, ANXA2, IER2, STK4, FRMD4B, SERPINA1, RPS26, PPP2R5C, CEBPB, YBX3, AIF1, ATF3, FCN1, ACP5, IRF1, LEPROTL1, CD99, STOM, RHOB, TMBIM6, CTSC, SKP1, RNASE6, TMA7, TIMP1, GZMK, HMGB2, NPL, DDX24, FAM177A1, LPCAT2, RPL22, CD74, NCF2, MPP1, MS4A4A, NAIP, SLC2A3, GSN, LGALS1, FGD2, FPR1, PECAM1, RAB31, TNFRSF4, SMPDL3A, PRF1, ITGB5, ETV5, SYK, CREG1, APOC1, SCD, LTC4S, EVL, DUSP2, DUSP1, CLEC7A, CXCL16, CCNI, IL7R, EPB41L3, SH2D1A, NUCLEOLIN, NAGK, CD7, TCN2, NAMPT, IFI27, RAB20, HAVCR2, OTUD1, CSF1R, LRRK2, GPR171, LAIR1, WARS1, CD83, HLA-DRA, IFNGR2, CLEC4A, KCNMA1, HIF1A, KLF4, SLCO2B1, ZFP36L2, PTGS2, HLA-DQA2, OTOA, TLR2, G0S2, CD3D, S100A10, DUSP4, LGALS3, PTMS, TSPAN4, DAB2, CACYBP, YWHAH, RNF130, RBM47, PRDX1, FABP5, ATP6V0C, CXCL2, IFI44L, PPIF, MYL12A, ARRDC3, NUDT16, AOAH, PHACTR1, DDX5, THEMIS2, SLC20A1, FOSB, HLA-DRB5, HINT1, CFP, CD180, PYGL, CD14, ME1, MTSS1, ACTG1, IL18, LRP1, LGALS2, ITGAX, ALDH2, FMNL2, ZFAND5, SLC7A8, TMT1A, EIF3K, PLIN2, CD63, JUNB, LY86, CTSA, ACTN1, YWHAZ, HERPUD1, IRAK3, NKG7, GBP1, RASSF4, ZEB2, TSPYL2, LILRB2, HEXA, RAB32, FOLR2, CD84, SCIMP, SLC43A2, SC5D, C1QC, NCOA4, NCEH1, ID2, FPR3, TNFSF13, GNS, SMCO4, SON, ETS2, LAP3, NRP1, RIN2, WDFY3, GADD45A, F13A1, RNF13, SUCNR1, IFIT2, BLVRB, AKR1A1, SIGLEC1, C3AR1, SYTL3, GNB4, CTSD, IFI6, GZMM, PLXNB2, ISG20, TRAPPC5, ITGB2, OSBPL11, ADAP2, EGR1, TRIB1, GRINA, LYVE1, PBXIP1, NR4A1, C5AR1, CXCR4, NR1H3, STAT1, IL32, GZMH, ITPRIPL2, ARPC1B, SPATS2L, EBI3, VEGFA, IGF1, VCAN, CXCL10, CTSZ, MS4A6A, SLAMF8, LILRB1, CD96, LAMP2, HBEGF, FGR, HLA-DMB, CPM, DSE, HLA-DQB1, TCF4, MFSD1, ENPP2, CORO1A, C1QA, HES1, IER5, NINJ1, FILIP1L, SCARB2, H4C3, IFI30, PDK4, ICAM1, SOD2, MT-ND4L, MAN2B1, RASGEF1B, PIK3R1, H2AC19, ZFP36L1, CD93, LIPA, CR1, FCGR2A, FBP1, IGSF6, PLAU, IFITM3, SASH1, CD33, TBXAS1, NRP2, CPVL, ALOX5, DST, PIM2, ATOX1, ICOS, RNF144B, CXCR6, RCAN1, HLA-DOA, HNMT, HSPA1B, IFITM2, SIRPA, EPB41L2, S100A6, PSAP, SHTN1, SNX10, TMEM37, ELF1, NPC2, SPRED1, CD302, PLA2G7, NFKBIZ, LMO2, TMEM176A, LGMN, MEF2A, COMMD6, GRN, CTSL, PKIB, BTG1, RGS18, CYRIA, FOXP3, TPI1, SPI1, CSF3R, SULT1A1, EIF4A3, LGALS3BP, CD8A, UQCRB, FXYD5, CLEC2D, FTL, TMEM238, SOD1, CIRBP, LGALS9, CLIC2, TTYH3, MYBL1, CHMP1B, TNFSF13B, NCR3, CALM1, CD300A, FCGR1A, PLAUR, MGST2, SOCS1, LAPTM5, HPGD, TM6SF1, ACSL1, TNFAIP2, BCL2A1, TYROBP, CD4, VSIG4, TREM2, PLXDC2, CST7, CCDC88A, MPEG1, LPAR6, CD2, KCTD12, DMXL2, IER5L, ITM2A, JUND, GM2A, EXT1, A2M, MARCO, SAMHD1, NUPR1, VMO1, WWP1, CYTIP, BRI3, CD36, CCL3, P2RY13, UNC93B1, S100A4, CD3E, DDIT4, ADAM9, STK17A, RAC2, STK17B, CTLA4, SH3BP5, SATB1, LEF1, SLC40A1, PPDPF, RUNX3, TOMM7, TMIGD2, EREG, CD69, LDHA, SPP1, LILRB5, CD52, AP2S1, CD3G, RPL4, HCK, SLC31A2, SARAF, CSTB, RPLP0, SRSF5, THBS1, KCNE3, PMP22, GIMAP7, GFRA2, PLTP, CYBB, PLAC8, NABP1, ATP1B1, FCER1G, ACP2, RGL1, EGR3, SGK1, ZNF331, HLA-DQA1, CCL4, FUCA1, PYCARD, TFEC, TUBA4A, DOCK4, LILRB3, CTSH, FGL2, MRC1, CTSS, TIMP2, ITGAM, LYAR, MAFB, ANXA5, MS4A7, DOCK5, NFAM1, SLC11A1, GATM, ALCAM, MXD1, BMP2K, FNIP2, TNFRSF18, SYNGR2, MNDA, RBP7, ARHGDIB, HOPX, SCN1B, RBM39, TMEM123, CD40LG, FGD4, PELI1, APOE, RNASET2, IL2RG, TNFSF10, VMP1, LST1, IL1RN, PRCP, CRIP1, HLA-DPB1, GZMA, FABP3, SRSF7, STXBP2, LY96, MAF, HMGN1, GPR183, OST4, NME2, CTNND1, GPR34, MCTP1, AP1B1, ABCA1, RPL23, LTB, PTPRC, CSTA, COMT, SLC7A7, QKI, TLR4, ITLN1, STAB1, PDGFC, CXCL8, SYNE2, SERPINB6, TIGIT, RPL36AL, ITM2B, CD48, CTSB, FOS, SDC3, CXCL12, S100A11, CXCL1, APOBEC3G, CEBPD, HNRNPA1, TNF, IL13RA1, ITSN1, PLBD1, ATP6V0B, CD163, RGS2, MYO9A, ALDH1A1, LDHB, RND3, CD68, ENG, PRRG4, PLEK, PRNP, CLEC12A, NACA, NPM1, OLR1, KYNU

Column: crc-23-0319-s10.xlsx-TableS12-Table_S12_Differentially_expressed_genes_in_CD8_T_cells_in_LM_vs_PT
Genes (26): GNLY, HLA-DRA, CMC1, FCGR3A, LGALS1, HSPH1, KLRD1, SLC4A10, CEBPD, FGFBP2, HSPA1A, FOS, HSPA1B, HOPX, DNAJB1, NKG7, IL7R, HLA-DRB1, HLA-DPB1, LTB, JUN, GZMA, DUSP1, GZMB, GZMH, KLRB1

Column: crc-23-0319-s10.xlsx-TableS13-Table_S13_Differentially_expressed_genes_in_CD4_T_cells_in_LM_vs_PT_used_in_KEGG_analysis_Threshold_3
Genes (441): MRC1, CSF1R, GSPT1, ARL6IP5, DNPH1, ZNF331, PLIN5, NPM1, PRDM1, CMKLR1, ODF2L, SELL, DNASE1L3, PKM, LILRB1, TYROBP, CST3, CD52, TUBA1A, ACP5, CCR1, PRNP, FANCL, ASAH1, TNFSF10, EIF3E, CST7, HLA-DQA2, CD3D, HSP90AB1, UQCRB, H1-10, INTS6, AIF1, HLA-DRB1, CLEC12A, PIK3R1, LILRA4, HLA-DPB1, LCP1, CLEC7A, HLA-DMA, PLCD1, NR3C1, IL18, SRP14, RPL23, AXL, PPDPF, FOLR2, FURIN, CD14, CTSS, HSPD1, APOC1, BCAR3, ZFP36L2, PHACTR1, EEF1B2, TGFBI, CXCR4, ICA1, CYTIP, PSME2, CDKN1A, GATA3, CCR6, GBP5, IL2RG, CTSB, GZMB, RPL4, P2RY13, TOB1, SLC40A1, IDS, S100A11, RHOBTB3, VSIG4, SERPINB9, USP12, FCGRT, CTBP2, KLF2, MPEG1, THEMIS2, TNFRSF4, SYTL3, PRAM1, IER3, FOXRED2, ARPC3, TXNIP, EGR2, CHORDC1, CD69, KLF6, LYZ, GSN, IFNGR1, DUSP4, FAM3C, EEF1G, LAT2, STK17A, RAB31, S100A4, TNFAIP2, IFIT2, OTUD1, NAMPT, CD53, SNRPD2, MNDA, PRCP, ZNF581, IL7R, BLVRB, SLC25A6, BIRC3, UBB, CEPT1, IL6ST, PLAC8, CD27, ITM2C, PTPN7, HSPH1, JUN, RPS29, DNAJC27, LST1, ARHGDIB, CD40LG, JAML, CYBB, MT-ND3, RPS26, MS4A4A, LY6E, NR4A2, CD2, CDC42, GADD45A, MARCO, CD68, CFP, C5AR1, ICOS, HLA-DOA, LCK, SH3BGRL3, S100A9, BATF, HSPA8, RNASE6, DUSP6, ZNF385A, BASP1, PASK, S100A12, SOCS1, MX1, CX3CR1, SCO2, CLIC3, VASH1, PHLDA2, NACA, RGCC, CCNL1, SOX4, SLC5A3, HERPUD1, NCEH1, STMN1, NPL, CTSH, NPC2, TOMM7, LTB, FCN1, NBEAL1, PRF1, EVL, CEBPD, VMP1, BHLHE40, ELF1, PECAM1, KLRG1, LYRM2, SLC2A3, CIITA, STAM, UCP2, ADRB2, CTLA4, SAT1, PTGIR, ABCA1, DPYSL2, HLA-DQB1, GMPPA, HINT1, LGMN, IFI6, ALOX5AP, TPP1, CREM, GZMH, HSPE1, DUSP2, PPBP, MYL12A, IL32, GPR171, CD55, CTSZ, CXCL12, TAGAP, KLF4, CXCR2, GPNMB, KLRB1, CREG1, GIMAP4, ZMAT3, H3-3A, RGS2, FBXO41, ALDH2, SOCS3, FKBP5, LITAF, SSR4, PLTP, ANXA1, YBX1, SRSF7, BAG3, CD3E, CXCL3, SOD2, SH2D1A, CKLF, PMEPA1, CD86, H4C3, EGR4, MS4A6A, LSP1, HMGB2, PPFIA1, CD300A, CCR2, ZNF789, PTGER4, LGALS1, ETV5, SARAF, FGR, IRF8, CEBPB, PFKFB3, AQP3, TSC22D3, TNFSF9, HNMT, MYL6, FABP5, PPT1, CCL5, HOPX, ACRBP, CHCHD2, RPL36AL, CXCL2, VPS37B, GABARAP, TIMP1, GLUL, UBL5, COX4I1, TBC1D4, HNRNPA1, CTTNBP2NL, GCA, MPP1, LMO4, TNFSF13B, CXCL8, GZMA, RSAD2, CXCR3, UBC, NFKBID, MYL12B, SLC7A8, GIMAP7, RAB11FIP1, TIGIT, SERTAD1, RAMP1, CCL3, NFKB1, THBS1, ARL4D, JUNB, DNAJB1, RPL17, HACD1, TSPAN4, CALM1, SDC3, IFITM2, SAMSN1, IL1B, GAS2L1, MS4A7, CD48, MAL, SLAMF1, GRN, MOB3A, PLD4, ENTPD1, COTL1, SUMO2, VCAN, IFI44L, JUND, CD3G, CTSD, CXCR6, BTG1, ITM2A, LMNA, CD74, RPL22, FGL2, PALLD, TUBA1B, SYAP1, ARPC2, MT1X, CCL20, PTCRA, ARHGEF5, CD7, VMO1, GOLGA1, PNRC1, MS4A1, YBX3, RORA, UQCR11, FPR2, S100A8, CD96, TIMP2, IFI30, LMNB1, CFD, RPLP0, CRIP1, C2, IL2RB, OST4, CPVL, IL4I1, PLEK, SIGLEC5, CLEC2B, LAP3, REL, HSPA6, IL3RA, ARID5B, GADD45B, CD36, CCDC88A, ABI3, HLA-DRA, FCER1G, GZMM, EGR1, HLA-DQA1, TSHZ2, CD99, FOS, PSD3, FGFBP2, FRMD4B, SIRPG, GZMK, TMEM170B, H2AZ1, PPIA, PDK4, SYNGR2, HSPB1, LYAR, EIF4A2, KCNK6, SUB1, PMAIP1, IGFBP7, PTGS1, CSTB, PPP1R14B, PPP1R15A, ZEB2, SLC16A3, CORO1B, RAC2, LY96, COX7C, MEF2C, TNFAIP3, MT-ND1, IFITM3, STAT1, PURB, LDHA, PRDM10, HLA-DPA1, BTF3, THBD, ISG20, C1QA, PSME4, ENO1, PSAP, PIM1, SOD1, ANKRD12, KCTD12, CD79A, HMOX1, RASD1
